Source: Rummagene, which extracts columns of genes from supplementary tables. Genes are given as human symbols even where the study used another organism, and not in the table's order.

Genes (27): ACO1 AKR7A2 BGN C1R CFH CLU COL5A3 COL6A1 COL6A3 CPXM1 CRTAP CSPG4 DCN EFEMP2 FBLN5 LAMA4 LDLR MFAP4 MMP2 NID2 NRBP1 PCDHB10 PDGFD PTX3 QSOX1 SVEP1 TIMP2
Column: ijms-26-00870.nxml-Table_2-Protein

Genes (31): ADAMTSL1 ALDH1B1 ANXA3 CAP2 CDH13 CFL2 CNN2 COL4A5 CTSD DSP EEF1D FLRT2 GNS HMGA2 ITGB1 KRT1 KRT9 MAP4 PDLIM3 PEBP1 PSAP RO60 SCG2 SIRPA SNAP29 TAGLN2 TGFB2 TGM2 VTN WDR1 ZYX
Column: ijms-26-00870.nxml-Table_3-Protein

Paper: PMC11816895
